Paper: PMC12549338 (part 2 of 2)
Gene lists read by software from the paper's tables and supplementary files (Rummagene). Names were converted to human gene symbols, whatever the organism studied; row order is not kept.

Column: 44294_2025_106_MOESM7_ESM.xls-Cytotrophoblast_8_2_24-X
Genes (20): COL3A1, EGFL6, ELF3, F13A1, FABP4, FN1, GPX3, IGFBP3, KRT19, KRT7, MEST, MIF, NR2F1, PEG10, PHACTR2, SERPINE1, SPP1, TIMP3, TMSB4X, TPI1

Column: 44294_2025_106_MOESM7_ESM.xls-decidua1_8_2_24-X
Genes (102): ADAM12, APLP2, ARRDC3, ATP1B1, BMP5, CADM3, CALM1, CCDC68, CCL2, CCND2, CD24, CD44, CD82, CDKN1A, CEBPB, CEBPD, CHI3L2, CHN1, CLDN5, COL14A1, COL15A1, COL1A1, COL1A2, COL21A1, COL3A1, CRYAB, EGFL6, ENPP1, ENPP2, EPS8L2, F13A1, F5, FABP4, FLT1, FRZB, GAS6, GATM, GLUL, GNG11, GPX3, GSN, GUCY1A2, HAPLN1, HES1, HIGD1B, HSPA2, IER2, IGFBP3, IGFBP6, IL15, IL1R2, INMT, LAMA2, LAMC3, LCP1, LIPG, LONRF2, LRRC32, LSAMP, MAOB, MATN2, MEST, MFAP5, MSC, MYH10, MYLK, NR2F1, NREP, NRP2, PALLD, PAM, PCDH10, PHACTR2, RARRES2, RPS8, S100A6, SAMD5, SEMA6D, SERPINE1, SERPINF1, SLC16A10, SLC19A3, SLIT2, SNRPD1, SNX10, SORBS2, SOX5, SPON1, SPON2, SPP1, SPRY4, TCF21, TIMP3, TMEM141, TMEM45A, TMTC1, TNFAIP8, TSC22D1, UAP1, WFDC1, WNT2, ZFHX3

Column: 44294_2025_106_MOESM7_ESM.xls-decidua2_8_2_24-X
Genes (10): BMP5, CEBPB, CEBPD, EGFL6, FN1, IGFBP3, KRT7, MIF, NEDD9, SPP1

Column: 44294_2025_106_MOESM7_ESM.xls-decidua3_8_2_24-X
Genes (417): AGPAT5, AHNAK, AIF1L, AK4, AKR1B1, ALDOA, AMD1, AMOTL2, ANKRD12, ANKRD9, ANXA11, ANXA4, AOC1, AP1M2, AP2A2, AP2S1, APLP2, ARID3A, ARL2, ARPC4, ARPC5, ASAH1, ASPH, ATF4, ATP1A1, ATP2C2, ATP6V0A1, ATP6V0E1, ATXN10, BAG1, BAZ1A, BCAP31, BHLHE40, BICC1, BMP5, BNIP3L, BTG2, BZW1, CALM1, CALU, CAPG, CAPS, CARHSP1, CAST, CCDC47, CCT6A, CD24, CD2AP, CD63, CDKN1A, CEBPB, CEBPD, CEP104, CFL1, CHD1, CHMP4B, CHP1, CLDN4, CLINT1, CLTA, COL17A1, COL1A1, COL1A2, COL3A1, COX5A, COX7A2, COX7B, COX8A, COXFA4, CP, CRIM1, CRIP1, CRIP2, CRYAB, CSNK1E, CSNK2B, CSRNP1, CST6, CTNNAL1, CTSZ, CXCL14, CYB5R1, CYC1, CYP11A1, DAPK1, DDR1, DEGS1, DNAJC3, DNM2, DNPH1, DOCK5, DUSP1, DUSP4, DYNLL2, EBI3, ECHS1, EFNA1, EGFL6, EGFR, EGLN3, EHD1, EID1, EIF3K, EIF4A1, EIF4B, ELF3, EMC10, EPB41L2, EPCAM, EPN2, EPS8L1, EPS8L2, ERBB3, ERGIC1, ERP44, ESYT2, EZR, FABP4, FAM107B, FAM120A, FCHO2, FGD4, FKBP1A, FKBP2, FKBP8, FLNB, FLOT2, FLT1, FN1, FNBP4, FOS, FOXJ3, FRMD4B, FSTL3, FXYD3, GABARAPL1, GALNT2, GAPDH, GATA3, GEM, GJB3, GLB1, GLUL, GNAS, GNB1, GNG11, GOLGA2, GPX3, GRHPR, GRINA, GRN, GSE1, GSN, GSTK1, GTF2I, HADHA, HERPUD1, HEXB, HEXIM1, HIGD1B, HILPDA, HK1, HMGB3, HMGN2, HMGN3, HNRNPA0, HNRNPA3, HNRNPAB, HPCAL1, HSPA8, HSPD1, HSPE1, HSPG2, HYOU1, ICE1, IER2, IER5, IGFBP3, IGFBP6, IPMK, IQGAP1, IRF2BP2, ITPKC, IVNS1ABP, JUNB, JUP, KAZN, KCNK1, KDM3A, KLF4, KLF5, KMT2E, KRT19, KRT7, LAMA5, LAMB1, LAMB3, LAMC1, LAMC2, LAMTOR1, LARP1, LDHA, LIMS1, LMAN2, LPIN3, LRRC1, LSM7, LTBP1, MACC1, MAFF, MAGED1, MAML2, MAP3K2, MAPK1IP1L, MBD2, MED13L, MEST, MFAP5, MGAT1, MGAT4B, MGAT5, MIDN, MIF, MME, MORF4L2, MPRIP, MSI2, MTCH2, MTCL2, MUC1, MX1, MYH10, MYOF, N4BP2L2, NAP1L1, NDFIP2, NDRG1, NDUFA10, NDUFA3, NDUFA6, NDUFB2, NDUFB4, NDUFB8, NDUFC1, NDUFS6, NDUFS8, NDUFV1, NDUFV2, NEDD4L, NEDD9, NFE2L2, NME3, NOTUM, NPEPPS, NR2F1, NUFIP2, PAGE4, PAK2, PALLD, PAM, PARP1, PAWR, PCBD1, PCM1, PDLIM1, PEG10, PFDN5, PFKL, PFKP, PGK1, PGRMC1, PHACTR2, PIK3CB, PIK3R1, PKM, PLAC8, PLEC, PLEKHA1, PLXNB2, POLR2L, POMGNT1, POR, PPP1CA, PPP1R14B, PPP1R15A, PPP2R5A, PPP2R5E, PRDX6, PROM1, PRSS8, PSMA5, PSMA7, PSMB4, PSMB5, PSMC5, PTBP3, PTGES2, PTP4A1, PTPN1, PTPRF, PTPRR, PTPRU, PYGB, PYGL, RAB25, RAB5A, RABAC1, RANBP2, RAPGEF1, RAPH1, RASEF, RASSF7, RBM3, RBPJ, RFK, RHOB, RNF19A, RNF213, RPL31, RPL8, RPL9, RPN1, RPS13, RPS18, RPS8, RPSA, RRAD, S100A6, SARAF, SASH1, SCCPDH, SDC4, SEC63, SERPINE1, SET, SF1, SFN, SH2D3A, SLC16A3, SLC1A1, SLC20A1, SLC25A6, SLC3A2, SLC44A4, SLC6A6, SLC7A1, SMARCA5, SMC3, SNF8, SOD1, SORL1, SPAG9, SPINT1, SPP1, SRSF10, SRSF5, SSBP3, SSR1, STIM1, STK24, STK3, SUCLG1, SWAP70, TACC1, TACC2, TAPBP, TC2N, TCF21, TECR, TES, TFAP2A, TFCP2L1, TFPI, TGOLN2, TM9SF2, TMEM139, TMEM179B, TMEM45A, TMEM59, TMF1, TMSB4X, TNIP1, TOB1, TOMM34, TPBG, TPI1, TRAF4, TRIP10, TSC22D1, TTC17, TTC19, TTC3, TUBA1B, UBALD2, UBB, UGP2, UPK1B, UQCR10, UQCRQ, USO1, USP22, UXT, VAMP8, VEGFA, WAC, WFS1, WIPF2, WNT7A, WWC1, XBP1, YY1, ZEB2, ZFAND5, ZFHX3, ZFP36L1, ZMYND8, ZNF395

Column: 44294_2025_106_MOESM7_ESM.xls-endothelial_8_2_24-X
Genes (709): ABCA1, ABI2, ACVRL1, ADAM12, ADAMTS15, ADAMTS9, ADAMTSL3, ADCY3, ADD3, ADIRF, AFF2, AHNAK, AIF1, AKAP12, AKAP8, AKR1B1, ALCAM, AMD1, AMOTL2, ANK3, ANKRD12, ANP32A, ANPEP, ANXA6, AP2A2, AP2S1, AP3S1, APLN, APLP2, ARF5, ARHGAP18, ARHGAP42, ARID3A, ARL2, ARPC4, ARPC5, ARRDC3, ARSK, ASAH1, ASPH, ATF4, ATP1A1, ATP1B1, ATP2B1, ATP6V0E1, B4GALT5, BACH1, BAD, BAMBI, BASP1, BAZ1A, BCAP31, BCR, BHLHE40, BICC1, BMP4, BMP5, BMPR2, BNIP3L, BTG2, BTG3, BZW1, C1QBP, C1QC, C1QTNF1, CA8, CADM3, CALM1, CALU, CAPZB, CASK, CAST, CAT, CCDC3, CCDC68, CCDC92, CCL2, CCND1, CCND2, CCNDBP1, CCT6A, CD24, CD2AP, CD300LG, CD4, CD44, CD63, CDH11, CDKN1A, CDYL2, CEBPB, CEBPD, CFL1, CHML, CHN1, CLDN4, CLDN5, CLDND1, CLIC5, CLTA, CMAS, CNIH1, CNKSR3, CNTN4, COBLL1, COL14A1, COL15A1, COL1A1, COL1A2, COL21A1, COL27A1, COL3A1, COL5A2, COL6A3, COMMD1, COX5A, COX7A2, COX7B, COX8A, COXFA4, CPNE2, CRIM1, CRIP1, CRIP2, CRTAP, CRYAB, CSF1, CSNK2B, CSRNP1, CTDSPL, CTNNAL1, CTSC, CTSZ, CXCL14, CYC1, CYP4V2, CYSLTR2, CYSTM1, CYTH3, CYYR1, DACH1, DAPK1, DCAF7, DECR1, DEGS1, DNAJB4, DNAJC3, DNAJC7, DOCK5, DOK6, DPP7, DSP, DUSP1, DUSP4, DYNLL2, DYRK2, EBF1, ECM1, EDN1, EFEMP2, EFHD1, EFNA1, EFNB1, EGFL6, EGFLAM, EGFR, EGLN1, EID1, EIF3J, EIF3K, EIF4A1, EIF4B, EIF4H, ELF3, ELK1, ELL2, ELMO1, ELOVL2, EMC10, EMC7, ENAH, ENG, ENPP1, ENPP2, ENTPD1, EPB41L2, EPN2, ERP44, ERRFI1, ESD, ESYT2, EZR, F13A1, F5, FABP4, FAM120A, FAM184A, FAM43A, FAP, FBLIM1, FBLN5, FCGRT, FDFT1, FDPS, FGD4, FGF7, FHL2, FILIP1, FILIP1L, FKBP1A, FKBP2, FKBP4, FKBP8, FLNB, FLOT2, FLT1, FMOD, FN1, FNBP4, FRZB, FSTL3, FXYD5, GABARAPL1, GADD45G, GAPDH, GAS6, GATA3, GATM, GCLM, GJA1, GLRX, GLUL, GNAS, GNB1, GNB4, GNG11, GPR183, GPX3, GRHPR, GRN, GSN, GSTA4, GTF2I, GUCY1A2, HADHA, HAPLN1, HBEGF, HECW2, HEG1, HERPUD1, HES1, HEXB, HEXIM1, HEY1, HIBADH, HIGD1B, HIGD2A, HMGN2, HMGN3, HNMT, HNRNPA0, HNRNPA3, HNRNPAB, HSD17B4, HSPA12B, HSPA2, HSPA8, HSPD1, HSPE1, HSPG2, HTRA1, HYOU1, IDO1, IER2, IER5, IER5L, IFI27, IFI44L, IFRD1, IFT25, IGF1, IGFBP3, ING1, INMT, INSIG1, IQGAP1, IRF2BP2, ISM1, ITGA5, ITGA9, ITPR1, ITPRIP, ITPRIPL2, JPH2, JUNB, JUP, KANK1, KCNK1, KCNK3, KCTD20, KCTD3, KIF22, KITLG, KL, KLF4, KMT2E, KRT19, KRT7, LAMA2, LAMA5, LAMB1, LAMC1, LAMC3, LAP3, LAPTM4B, LARP1, LBH, LDB2, LDHA, LDHB, LEF1, LEPROTL1, LIMS1, LIMS2, LIPG, LMAN2, LMBR1L, LRCH2, LRP2, LRP5, LRRC32, LRRC8A, LRRFIP2, LSM2, LSM7, LTBP1, LYPD6, LYVE1, MAF, MAFF, MAGED1, MAP3K2, MAP4K4, MAP9, MAPK1IP1L, MARCKS, MAST4, MATN2, MDK, MED13L, MEF2C, MEIS2, MEST, MGAT5, MIDN, MIF, MLLT1, MMP14, MMRN2, MOCS2, MORC4, MORF4L2, MPC2, MPRIP, MRPL16, MSC, MTSS1, MTUS1, MX1, MXRA5, MYH10, MYLK, MYO1B, MYOF, N4BP2L2, NAA20, NAP1L1, NCOR2, NDFIP2, NDRG1, NDRG2, NDUFA3, NDUFA6, NDUFA9, NDUFB2, NDUFB4, NDUFB5, NDUFB8, NDUFB9, NDUFC1, NDUFS4, NDUFS6, NDUFS8, NDUFV2, NEBL, NEDD9, NFATC2, NFE2L2, NFIA, NFU1, NHERF2, NIN, NOL9, NOP56, NOTCH4, NPR3, NR2F1, NREP, NRIP1, NRP2, NUFIP2, OGFOD1, OLA1, OLFML2B, OLFML3, P2RY1, PACSIN3, PAK2, PALLD, PAM, PARD3, PAWR, PBX1, PCBD1, PCDH10, PCDH18, PCM1, PCNA, PCOLCE, PCSK5, PDCD5, PDE5A, PDGFC, PDGFRB, PDHB, PDK2, PDLIM1, PDPN, PDS5B, PDZRN3, PEG10, PELI1, PFDN5, PGK1, PGLS, PHACTR2, PHLDA2, PID1, PIGX, PIK3R1, PIN1, PITX2, PKM, PLAC1, PLEC, PLEKHA1, PLEKHA2, PLEKHG1, PLIN2, PLOD2, PLTP, PLXNA4, PLXNB2, PMEPA1, PMP22, PODXL, POLR2E, POLR2G, POLR2L, POSTN, PPM1L, PPP1R14B, PPP1R15A, PPP2R5A, PPP2R5E, PRDX3, PRDX6, PRELP, PRKCH, PRKCZ, PRKG1, PROM1, PSMA1, PSMA5, PSMA7, PSMB2, PSMB4, PSMB5, PSMC3, PSMC4, PSMC5, PSMD1, PSMG1, PTBP3, PTP4A1, PTPN1, PTPN12, PTPRF, PTRHD1, PURB, PXK, RAB5A, RAB8B, RABAC1, RALGAPA2, RANBP1, RANBP2, RAPGEF1, RAPH1, RARRES1, RARRES2, RASGEF1B, RBBP7, RBM3, RBMS2, RBPJ, RCAN1, RDH10, RGL1, RGL2, RGS10, RHBDD2, RHOB, RHOU, RNF130, RNF145, RNF19A, RNF213, RNMT, ROBO1, ROBO2, RPL31, RPL8, RPL9, RPN1, RPS13, RPS18, RPS19BP1, RPS8, RPSA, RRAD, RUNX1T1, S100A6, SAMD4A, SAMD5, SAMHD1, SARAF, SASH1, SCARB1, SCN11A, SDHC, SEC63, SELE, SEMA3G, SEMA4B, SEMA6D, SERPINB9, SERPINE1, SERPINF1, SERTAD1, SET, SF1, SFRP1, SGCB, SH3BGRL, SH3BP5, SH3PXD2A, SHANK3, SKIL, SLC16A10, SLC19A2, SLC19A3, SLC20A1, SLC22A3, SLC25A25, SLC25A5, SLC25A6, SLC26A2, SLC2A1, SLC2A3, SLC39A6, SLC4A4, SLIT2, SLIT3, SMAD5, SMARCA1, SMARCA5, SNAI2, SNF8, SNRPC, SNRPD1, SNX17, SNX27, SNX7, SNX9, SOD1, SORBS2, SOX17, SOX5, SOX6, SOX7, SPAG9, SPINT1, SPON1, SPON2, SPP1, SPRED1, SPRY2, SPRY4, SPTY2D1, SPX, SQLE, SRPX, SRPX2, SRSF10, SRSF5, SSBP3, STAB1, STAT2, STEAP4, STK17B, STK24, STRAP, STXBP6, SWAP70, SYDE1, SYNGR1, TACC1, TAPBP, TBPL1, TCF21, TCN2, TECR, TES, TFPI, TGFB1I1, TGFB3, TGFBR2, TGOLN2, TKT, TLE4, TM9SF2, TMEM106C, TMEM141, TMEM160, TMEM176A, TMEM45A, TMEM59, TMF1, TMSB4X, TNFAIP8, TNFRSF21, TNFSF10, TNNT3, TOMM22, TPI1, TPT1, TRAK2, TRPC6, TRPV2, TSC22D1, TSC22D2, TSPAN15, TSPAN3, TSPAN9, TTC17, TTC28, TTC3, TUBA1A, TUBA1B, TYROBP, UAP1, UBB, UBE2S, UFM1, UGP2, UNC5C, UQCR10, UQCRQ, USO1, USP22, UXT, VAMP8, VASN, VDAC3, VEGFA, VEZF1, VSNL1, VSTM4, VTN, VWA1, VWF, WAC, WFDC1, WLS, WNT2, WWC3, XAF1, XBP1, XRN1, YPEL2, YY1, ZEB2, ZFAND5, ZFHX3, ZFP36L1, ZMYND8, ZNF331, ZNF703

Column: 44294_2025_106_MOESM7_ESM.xls-extravilloustrophoblast_8_2_24-X
Genes (411): ABCA7, ABCD1, ACKR2, ACSF2, ACSS1, ACVRL1, ADAM12, ADAP1, ADCY3, ADCY7, AFAP1, AKAP12, ALS2CL, ANKRD24, ANKRD37, ANKRD9, ANXA6, AOC1, AP1G2, AP2A2, APLP2, ARHGAP27, ARID3A, ARPC5, ATF4, ATG16L2, AVL9, BAMBI, BASP1, BCAR3, BIN2, BMP4, BMP5, BTG2, CADM3, CALM1, CCDC68, CCL2, CCND1, CCND2, CD24, CD44, CD63, CDH11, CDK19, CEBPA, CEBPB, CEBPD, CEP104, CLDN4, CMAS, COBLL1, COG3, COG6, COL14A1, COL15A1, COL17A1, COL1A1, COL1A2, COL21A1, COL27A1, COL3A1, COL5A2, COL6A3, COX7A2, COXFA4, CPQ, CRIM1, CRTAP, CTDSPL, CTPS1, CTSC, CXCL14, CXXC1, CYP11A1, CYSTM1, CYYR1, DAB2IP, DAPK1, DDR1, DGKZ, DNM2, DOCK5, DSP, DTX4, DVL1, EBF1, EDN1, EFHD1, EGFL6, EGFR, EGLN3, EHD1, EID1, ELF3, ELF4, ELL, ELOVL2, EMP2, ENAH, ENPP1, ENPP2, ENTPD6, EPB41L2, EPN2, EPS8L1, EPS8L2, ERBB3, ERGIC1, EVPL, EZR, F13A1, F5, FABP4, FBLN5, FBN2, FBXO22, FCGRT, FGD6, FGF7, FILIP1L, FKBP1A, FLNB, FLT1, FN1, FOXJ3, FRMD4A, FSTL3, GABPA, GADD45G, GALE, GALNT10, GAS6, GATA3, GDPD3, GJA1, GLIS3, GLRX, GLUL, GNAS, GNB1, GNB4, GNE, GNG11, GOLGA2, GPAM, GPX3, GREB1L, GRHL1, GSE1, GUCY1A2, HDAC5, HECW2, HES1, HEY1, HIGD1B, HK2, HMGN3, HNRNPA3, HPCAL1, HPS4, HSPA2, HSPA8, HSPE1, HSPG2, IDO1, IDS, IER2, IFI27, IGF1, IGFBP3, IL1R2, IL1RAP, INHA, INHBA, INMT, INPP5B, INSIG1, IPMK, IQSEC1, IRF2BP2, ITGA5, IVNS1ABP, JUNB, JUP, KCNK1, KCNK3, KCTD11, KIFC2, KL, KLF5, KRT14, KRT17, KRT7, LAMA2, LAMB1, LAMB3, LAMC1, LAMC3, LDB2, LDHB, LEPROTL1, LETM2, LHX5, LIMCH1, LIMD1, LRRC1, LYN, LYVE1, MAF, MAP4K4, MARCKS, MAST4, MATN2, MBD1, MEF2C, MEST, MGAT5, MIB2, MME, MMP14, MMRN2, MPRIP, MTCL2, MTMR4, MTUS1, MUC1, MX1, MXD1, MXRA5, MYLK, MYO1B, MYO7B, NAP1L1, NDFIP2, NDRG1, NEDD9, NEK6, NEURL1, NFE2L2, NFIA, NFXL1, NHERF2, NIN, NLRP2, NPEPPS, NR2F1, NREP, NRP2, P2RY1, PADI1, PALLD, PAPPA2, PAWR, PCDH10, PDGFRB, PDLIM1, PDLIM2, PDPN, PDZRN3, PEG10, PFDN5, PFKFB4, PFKL, PHACTR2, PID1, PIK3CB, PKM, PLCL2, PLOD2, PLTP, PLXNB2, PMEPA1, PMP22, PNPLA3, PPP1R12C, PRDX3, PRKCZ, PRKG1, PRMT9, PROM1, PRSS22, PRSS8, PSMA6, PSMA7, PTPN3, PTPRF, PYGL, RAB5A, RAB8B, RABEP2, RAD54L2, RALGAPA2, RAPGEF1, RARRES2, RASEF, RASGRF2, RASSF7, RBM3, RBPJ, RCAN1, RCC2, RDH10, RDH13, RPL31, RPL8, RPL9, RPS13, RPS18, RPS6KA5, RPS8, RPSA, RRAD, RUSC2, S100A6, SACK1B, SAMD5, SAMHD1, SARAF, SCFD1, SDC4, SEC23A, SEMA4C, SEMA7A, SERPINE1, SERPINF1, SET, SFN, SFXN3, SH2D3A, SH3BGRL, SH3TC2, SIK3, SLC16A10, SLC16A3, SLC19A3, SLC1A6, SLC20A1, SLC22A3, SLC23A2, SLC25A6, SLC35A3, SLC44A5, SLC6A8, SLC7A1, SLC7A7, SLIT2, SMAD5, SNX25, SORBS2, SOX5, SOX7, SPP1, SPRY4, SPTLC3, SREBF1, SRPK1, SRPX, SRSF5, STAB1, STAT2, STAT4, STK3, STRAP, STXBP5, STXBP6, SUN2, SYDE1, TCF21, TECR, TFAP2A, TFPI, TGFBR2, TIMP3, TLE6, TMCC3, TMEM176A, TMEM184A, TMEM59, TMSB4X, TNFSF10, TNNI2, TPBG, TPT1, TRAK2, TRIM14, TRIML2, TRIP10, TSPAN3, TUBA1B, UBB, UFM1, UGP2, UPK1B, VAV3, VWCE, VWF, WFDC1, WNT2, WWC3, ZC2HC1A, ZEB2, ZFAND5, ZFP36L1, ZMYND11, ZNF331, ZNF432, ZNF662, ZNF692, ZSWIM4, ZSWIM6

Column: 44294_2025_106_MOESM7_ESM.xls-Lymphoid_8_2_24-X
Genes (13): AOC1, CD24, CRYAB, FN1, GNG2, GPX3, KRT19, KRT7, MIF, NOTUM, SARAF, SERPINE1, TIMP3

Column: 44294_2025_106_MOESM7_ESM.xls-Myeloid_8_2_24-X
Genes (50): ALPK3, ANPEP, ARRDC3, BZW2, CAPG, CAPZB, CCT6A, CD24, CTSC, CTSH, DOCK8, EGFL6, ELF3, ELL2, ESYT2, F13A1, FBN2, FN1, GPX3, HMGA1, IVNS1ABP, KRT7, MIF, MRC1, MTSS1, N4BP2L2, NPEPPS, NUFIP2, PDE4B, PELI1, PTPRF, RANBP2, RAP2B, RBPJ, RNF19A, RNMT, SERPINE1, SIGLEC1, SIK3, SLC9A9, SNX9, SPP1, SPRED1, STAB1, TIMP3, TLE4, TPI1, TSC22D2, WDFY3, ZFAND5

Column: 44294_2025_106_MOESM7_ESM.xls-Syncytiotrophoblast_8_2_24-X
Genes (278): ACBD3, ADAM9, ADIRF, AHNAK, AKR1B1, ALDH7A1, AMD1, ANKRD12, ANP32A, ANXA11, AP2A1, AP2S1, APLP2, APMAP, ARF5, ARID3A, ARPC5, ARRDC3, ASAH1, ASPH, ATF4, ATP6V0E1, BCAP31, BHLHE40, BNIP3L, BTG2, C1QBP, CALM1, CALU, CAPN6, CAPZB, CAST, CCDC47, CD24, CD63, CEBPB, CEBPD, CFL1, CLDN4, CLTA, CMYA5, COA4, COBLL1, COL14A1, COL1A1, COL3A1, COX7A2, COX7B, COXFA4, CRIM1, CSNK1E, CSRNP1, CTNNAL1, CTSC, CTSZ, CWF19L2, CYP11A1, CYSTM1, DCP2, DGKZ, DHCR24, DNAJB4, DOCK5, DPP7, DUSP9, DYNLL2, ECHS1, EGFL6, EHD1, EID1, EIF3J, EIF4B, EIF4H, ELL2, EMC10, ENPP1, EPHB4, EPS8L2, ERBB3, ERLIN2, EZR, F13A1, F5, FABP4, FAM120A, FDFT1, FKBP2, FLT1, FN1, FNBP4, FOS, FRMD4A, FXYD3, GABARAPL1, GAPDH, GATA3, GLUL, GNAS, GNB1, GNG11, GPX3, GSE1, GTF2I, HERPUD1, HEXA, HEXB, HMGN2, HNRNPA3, HNRNPAB, HSD17B1, HSPA8, HSPD1, HSPE1, HTRA1, HYOU1, IER2, IER5, IER5L, IPMK, IPO9, IQGAP1, JUNB, KIAA1217, KLF5, KRT19, KRT7, LAMA5, LAMC1, LSM7, LTBP1, MAFF, MAGED1, MAP7D2, MAPK1IP1L, MEST, MLLT10, MMP14, MORF4L2, MPC2, MPRIP, MTCL2, NAP1L1, NDRG1, NDUFA10, NDUFA6, NDUFB2, NDUFB4, NDUFB9, NDUFS6, NDUFV2, NFE2L2, NLRP2, NOTUM, NPEPPS, NR2F1, NRP2, NSD1, NUFIP2, PAGE4, PAK2, PALLD, PARP1, PBX1, PCGF3, PDCD5, PDLIM1, PEG10, PFDN5, PFKL, PHACTR2, PHLDA2, PIK3CB, PISD, PLEC, PLTP, PLXNB2, PMAIP1, PNP, POLR2L, PPP1CA, PPP1R15A, PPP3R1, PRDX6, PRSS8, PSMA1, PSMA5, PSMA7, PSMB2, PSMB4, PSMB5, PSMD7, PTP4A1, PTPN1, PTPN12, PTPN3, PTPRF, PTPRU, RANBP1, RANBP2, RAPGEF1, RAPH1, RBM3, RBPJ, RNF213, RPL31, RPL8, RPL9, RPN1, RPS13, RPS18, RPS8, RPSA, S100A6, SASH1, SDC4, SEC63, SEMA4C, SEMA6A, SEMA6D, SERPINE1, SERPINF1, SERTAD1, SET, SF1, SH2D3A, SKIL, SKP2, SLC11A2, SLC25A5, SLC25A6, SLC26A2, SLC2A1, SLC3A2, SLC67A1, SLC6A8, SMAGP, SMARCA5, SNRPD1, SOD1, SPAG9, SPINT1, SPP1, STAT2, STAU1, TACC1, TAPBP, TECR, TFAP2A, TGOLN2, TIMP3, TMEM59, TMSB4X, TMT1A, TNFAIP8, TOB1, TPI1, TPT1, TRAF4, TRIML2, TSC22D1, TSC22D2, TUBA1B, TULP4, TXNRD1, UBB, UGP2, UQCR10, UQCRQ, VAMP8, VWA1, WLS, WWC1, XBP1, YY1, ZFAND5, ZFHX3, ZMYND8, ZNF331
